Paper: PMC10899210 (part 6 of 25)
Source: Rummagene, which extracts columns of genes from supplementary tables. Genes are given as human symbols even where the study used another organism, and not in the table's order.

Column: 41537_2024_439_MOESM2_ESM.xlsx-Supplementary_Data_File_S8-Unnamed_174
Genes (36): ACSM4, BORCS8-MEF2B, CEP170B, CPLX2, CRTAM, CWC15, CWF19L2, DIS3L, EEIG1, GCOM1, HLA-C, HNRNPA1L2, LDOC1, LMTK3, MAG, MAPK8IP1, MAST1, MCM8, NCOR1, NME1, PCDH7, PLAAT4, PLTP, RACK1, REEP2, SGCZ, SLC25A18, SNU13, SOX9, SPIDR, SYP, TMEM60, TMEM95, VPS35, WASF1, ZNF579

Column: 41537_2024_439_MOESM2_ESM.xlsx-Supplementary_Data_File_S8-Unnamed_175
Genes (37): ANTXR1, ARPC1B, ATP5F1C, BTG1, CARMIL3, CDH13, CSNK2B, ENC1, FRMD6, HLA-E, HPCAL4, HSPA1A, JAG2, KIF24, KMT2B, KRTDAP, LRP3, LRRC3, MAGI3, MED1, NAP1L3, NOSIP, PTN, RCAN2, RYR2, SCAF8, SFTPD, SHISA4, SLC18A2, SMIM11, TMEM147, TMEM220, TMEM35B, TSPAN4, UQCC3, UTP23, VIRMA

Column: 41537_2024_439_MOESM2_ESM.xlsx-Supplementary_Data_File_S8-Unnamed_176
Genes (43): BEX5, C1QBP, C1orf74, CCDC186, CDCA2, CHID1, CORO2B, CPLX3, DDX24, DUSP4, ERRFI1, FBXL16, FCGRT, FMNL2, FOXF2, GFRA1, GLIPR2, HR, ICOS, KDM4C, KLHL32, LAMP5, MYO16, NOTCH2, PPARGC1A, PRSS12, RACK1, RALGAPB, SCAMP5, SCG3, SCRN1, SH2B3, SLC16A5, SLF1, SPP1, SRA1, SST, STRIP2, THBS2, TIMMDC1, TNNC2, ZDHHC6, ZNF578

Column: 41537_2024_439_MOESM2_ESM.xlsx-Supplementary_Data_File_S8-Unnamed_177
Genes (38): AIF1L, AQP4, CFAP73, COQ5, CTNNBL1, DECR1, DHRS13, EEF1A2, EFNA4, ENO2, EPB41L1, ESRP2, GABRD, GALNT16, GGT5, GLIS2, GNG3, GZF1, LAMB2, LDOC1, MED24, MLC1, MTCL1, MYL12B, NGEF, NSMF, PCK2, PCSK1N, PGAP6, PTBP3, RACK1, RBM11, STX1A, TNFRSF1A, TOX2, USP13, VCPKMT, YAP1

Column: 41537_2024_439_MOESM2_ESM.xlsx-Supplementary_Data_File_S8-Unnamed_178
Genes (42): ACKR1, ADGRA2, CADM4, CCDC85B, CDK3, DGCR6, DNPH1, EPB41L1, GALM, HEYL, HOPX, ITIH3, KCNMA1, LRRC4B, LSR, LUC7L3, MMP2, NCOA3, NR1H3, NRP1, NRSN2, OSBPL5, PTX3, RNF208, SH2D1B, SHTN1, SLC11A2, SNX25, SPATA33, SULT1C4, SV2A, SV2C, SYNM, SYNPR, TEAD1, TESPA1, TFF2, TGFB1, TUBA3C, ZGPAT, ZNF667, ZNHIT3

Column: 41537_2024_439_MOESM2_ESM.xlsx-Supplementary_Data_File_S8-Unnamed_179
Genes (38): ADGRA3, AMER2, AP4S1, AS3MT, ASPNAT, BIN1, CEMP1, CGNL1, CHRNE, DENND6B, ETFBKMT, FAM241A, FAM43A, FEZ1, FEZ2, FGFR3, GRIN3A, H3C12, HINT1, KCNJ8, LIPI, LRRC4B, LURAP1L, MAPK8IP1, MSN, MTCL1, MYO6, PSAT1, PXDC1, RNF208, RPS8, SFXN5, SLC1A3, SLC2A4, SPRY4, SYNPO2, YJEFN3, ZNF629

Column: 41537_2024_439_MOESM2_ESM.xlsx-Supplementary_Data_File_S8-Unnamed_180
Genes (36): AMACR, BRPF1, CCK, CTPS1, ELAVL3, EPHB6, ERG, ESD, FAM171A1, FILIP1, GAPDH, GJC1, GPM6A, H3C2, HLA-C, HMBOX1, HTRA1, JAG2, KCNJ8, LAMP5, MLLT1, MRPS23, NSG2, RAMP1, SALL4, SCAMP5, SCUBE1, SOX13, SRSF8, SYN2, SYT4, TMEM121B, VKORC1, WDR77, ZFP36L1, ZNF610

Column: 41537_2024_439_MOESM2_ESM.xlsx-Supplementary_Data_File_S8-Unnamed_181
Genes (38): ACOX1, ARNT2, BICDL1, CERK, CSNK2B, DYNLL1, EFNB2, EMID1, FAM180B, FRMD5, GATA2, HLA-A, HPCAL4, HSPB8, IFNAR2, LRRC3, NANOG, NGEF, NR1I3, NTRK2, NUDT6, PALM, PDZD4, PKM, PLPP1, PTPRT, RACK1, RASAL2, SCRN1, SPATA21, SPINT1, ST3GAL4, ST7L, TMED6, TMEM158, TMPRSS7, TNS2, ZFP36L2

Column: 41537_2024_439_MOESM2_ESM.xlsx-Supplementary_Data_File_S8-Unnamed_182
Genes (35): ABCG1, AGAP2, ALK, B4GALT1, BASP1, BDH1, BRICD5, BRSK1, C1orf198, C22orf42, CCDC181, DIRAS1, EEF1AKMT1, EFHD1, EIF4EBP3, F7, FLT1, FXYD7, GNAO1, GRB10, GTF3A, LRP3, MAPRE3, MDN1, PLPP2, RAB7A, RBFOX2, SCG5, SEL1L, TCIM, TMEM178A, TMEM221, TNK1, TTYH1, YAE1

Column: 41537_2024_439_MOESM2_ESM.xlsx-Supplementary_Data_File_S8-Unnamed_183
Genes (38): ABHD1, ADCY6, AP5S1, APOLD1, ARHGEF25, ARNT2, ATOSA, ATP4A, B3GAT1, CCNB1IP1, CHD1L, EDEM1, FGFR3, GAL3ST4, GCSAML, IL17RB, IRS2, ITIH5, KCNAB2, KMT2C, MAGI1, MED31, MEI1, MGAT4C, MIMS1, PLEKHB1, PSRC1, PTPRN, PXN, RGS5, SEMA3B, SH2B2, SPOCK2, SRRT, TAF8, TPPP, TRA, UGT1A10

Column: 41537_2024_439_MOESM2_ESM.xlsx-Supplementary_Data_File_S8-Unnamed_184
Genes (34): ANK1, ARNT2, BCL11B, BICRA, BSG, CADPS2, CAMK2B, CIBAR1, CSNK2B, DAD1, GALNT15, GRWD1, KRIT1, KRTAP10-7, LATS2, LZTS3, MAPK8IP2, MRTO4, N4BP3, NELFA, PLAU, PPP1R1A, RACK1, RARRES2, RNGTT, SERPINE2, SLC13A5, SLC2A12, SNX21, TCEAL7, TGM4, TVP23C-CDRT4, TXNDC17, USP13

Column: 41537_2024_439_MOESM2_ESM.xlsx-Supplementary_Data_File_S8-Unnamed_185
Genes (36): ARPC4, BIN1, BRSK1, CHI3L1, CHST10, DIRAS1, EIF2B5, ELOB, F11, FAT2, GAS7, GYS1, HBB, HIRIP3, HSP90AA1, IQCE, KMT2D, LRRC4B, MMP14, MMP28, NDUFAF7, NOMO1, NRIP3, NSUN4, PER3, PLAC9, PNMA2, PRPH2, RAMP1, RBPMS, SHISA4, SLC50A1, SPIDR, TMEM200B, USF3, ZBTB9

Column: 41537_2024_439_MOESM2_ESM.xlsx-Supplementary_Data_File_S8-Unnamed_186
Genes (37): AGO3, CAPN5, CARMIL3, CHPF2, CHTF18, CNTNAP2, COL5A1, DPH7, EFNA2, GPR161, GRIP1, GRK2, HBA2, ITIH4, KCTD19, KIF5C, NSG2, NTRK1, NUTF2, OLFM2, OLIG1, PADI4, PALM, PAQR4, PHTF2, RBM24, RNF208, SAYSD1, SLC22A8, SNU13, THYN1, TRIM38, UBE2NL, VEGFA, VKORC1, YAE1, ZSCAN1

Column: 41537_2024_439_MOESM2_ESM.xlsx-Supplementary_Data_File_S8-Unnamed_187
Genes (39): ABAT, ABCA2, AMER1, BCKDK, BCL2L12, CA2, CADM4, EPHA4, EPHX1, GPER1, HPCAL4, LAMP5, LMO2, LNX1, METRN, MLC1, MLF1, NAP1L5, NSD2, PHF12, PICALM, PLPP6, PPIA, RAB3C, RABEP1, RHD, RYR2, SCN4B, SLC6A3, SPATA33, SPRYD3, SRPK3, SULT4A1, TM2D3, TMEM116, TTYH1, VCPKMT, YJEFN3, ZBTB20

Column: 41537_2024_439_MOESM2_ESM.xlsx-Supplementary_Data_File_S8-Unnamed_188
Genes (37): ARAF, BMAL1, CARMIL3, CARNS1, CDAN1, CDKN2D, CERS1, CGB2, COMTD1, CTNND2, ETV1, FKBP10, GLIS2, HCAR1, HOXC11, KAT6A, LDOC1, LIPE, LRP3, LSR, MRTO4, NTNG1, NUPR1, OCA2, OR52I2, PASK, PCDHB14, PHKG2, PLD6, PLSCR3, PPP2R2C, PRKAR1B, SERTAD4, STMN3, TDRP, TLCD5, XRCC2

Column: 41537_2024_439_MOESM2_ESM.xlsx-Supplementary_Data_File_S8-Unnamed_189
Genes (40): ARNT2, ASPNAT, BOD1L1, BRICD5, CANX, CCL18, CHUK, CPNE5, CTTNBP2, DCXR, DGKZ, FAM216A, HDAC1, HLA-A, KCNAB2, KCNH3, KCNJ10, KCNJ8, MAGEH1, MINDY1, MT3, NDUFS4, NEUROD2, PCYT1A, PKP2, PRMT5, RDH11, RHOXF1, RYR2, SELENOM, SIMC1, SLCO2B1, SUCO, TMEM176A, TNFSF13, TOM1L1, TTC9, USHBP1, YBX3, ZNF880

Column: 41537_2024_439_MOESM2_ESM.xlsx-Supplementary_Data_File_S8-Unnamed_190
Genes (39): ACOT8, APC, APOC3, BIN1, CNIH2, CNTFR, DCXR, GOLT1A, HAPLN2, IPO8, LIMA1, METRN, MTUS1, NEXMIF, NOTCH4, NPC2, PIGG, PODXL2, PRRT2, PTBP3, RABEP1, RASD2, RNF150, SCD5, SDF2L1, SLC16A6, SMIM29, SQOR, SYNM, TEAD2, TMEM50B, TOX2, TPPP, TRAPPC12, TXN, USP13, VDR, WASF2, ZNF212

Column: 41537_2024_439_MOESM2_ESM.xlsx-Supplementary_Data_File_S8-Unnamed_191
Genes (39): APMAP, APOC1, BTRC, CADM4, CD7, CRACD, DLK2, DPM3, DUSP2, EXOC7, GATM, H2AC21, H2BC12, HCN2, HEXD, HLA-E, IDS, INPPL1, L3MBTL3, LALBA, LDOC1, MAGI3, MAP3K10, MAPRE3, MKLN1, MOG, MYO5B, MYOZ3, ODR4, PDIA2, PKIB, SHC1, TFF1, TPPP3, TUBB2A, TUBB2B, UFC1, USP2, XXYLT1

Column: 41537_2024_439_MOESM2_ESM.xlsx-Supplementary_Data_File_S8-Unnamed_192
Genes (37): ATP9B, BMERB1, BOD1L1, C1QTNF4, CAGE1, CAMK2B, CDK7, DUS2, EIF3K, EXOSC8, FRYL, GOLGA8A, GPRC5B, HAPLN4, HLA-E, IRS1, JAK1, KCNAB1, LGR4, MBP, MOV10, MUSTN1, PREB, PRODH, RASSF2, RMDN1, RPP25, SBSN, SERPINB5, SOX8, ST3GAL4, SULT4A1, SVIP, TACC3, TAL1, TRAPPC12, ZFP28

Column: 41537_2024_439_MOESM2_ESM.xlsx-Supplementary_Data_File_S8-Unnamed_193
Genes (39): BIN1, C2CD4C, CA11, CCDC174, CLIP2, DVL3, EFNA5, FABP3, GLIPR2, GRIN1, HSPB8, INA, KAT8, KCNIP1, KDM5C, LAMA3, LIPE, MAP1A, MLF1, MRPL32, MUC21, NAPB, NEFL, NFKB2, PCNX1, PLPP6, PSD2, PSMB11, SCARA3, SCG2, SCG5, SLC32A1, SULT2B1, SYF2, TACC2, TNFRSF6B, TPM2, TRIP11, YAE1

Column: 41537_2024_439_MOESM2_ESM.xlsx-Supplementary_Data_File_S8-Unnamed_194
Genes (41): BTN3A1, CD72, CDCA5, CHADL, CLGN, CNTN2, CXCL14, FBXL2, FSCN1, GEM, GLT1D1, HBB, HSD17B4, HSPA1B, INA, INTS13, KIFC1, KLF15, MALSU1, MEX3B, MICA, MOV10L1, MRPL18, MYO1C, NCOA5, NTSR2, NXPE3, ORC6, PTBP3, RPS11, SEZ6, SHISA4, SPOCK1, ST3GAL4, STN1, TCEAL7, TEAD3, TFAP2A, THY1, TMEM256, ZNF704

Column: 41537_2024_439_MOESM2_ESM.xlsx-Supplementary_Data_File_S8-Unnamed_195
Genes (38): AFG2A, BORCS8-MEF2B, BTNL8, CGB1, CMTM6, CRABP2, EEF1E1, FAN1, HACD1, HBG2, HR, KRTAP6-1, LMTK1, LRP2, MAP1B, MAP3K10, MMD, MVB12B, MYH3, NAP1L2, NAPRT, NECAP1, NEFM, NRSN2, NT5C3A, PGC, PIANP, PYCARD, RREB1, SENP3, SLC12A2, STXBP1, SYP, TACR1, TTLL12, ZNF610, ZNF667, ZNF883

Column: 41537_2024_439_MOESM2_ESM.xlsx-Supplementary_Data_File_S8-Unnamed_196
Genes (35): ABCA2, ABR, BEX1, BMP8B, CD160, CDC7, CFAP73, COL20A1, CXCL14, DCXR, DDX24, DUSP9, FABP3, GRIK1, GRIN1, HLA-DMA, MAGI3, MAP3K12, MRPL13, MRPL15, PHLPP1, PTK2, PYCR3, REEP4, SCRN1, SLC15A2, SLC29A2, SRA1, TCEAL5, TMEM200A, UBASH3A, VAMP8, WDCP, YBX1, ZSWIM3

Column: 41537_2024_439_MOESM2_ESM.xlsx-Supplementary_Data_File_S8-Unnamed_197
Genes (37): ABCG1, ATOSB, BEST4, CD300LD, CDC7, DCXR, DNAJC19, DUSP14, FAM241A, FLNA, HMGXB4, IGSF21, KCNH2, KDR, KRTCAP2, LDHD, LZTS3, MMP12, MPDZ, MRPL47, MRPS10, NSF, PHLDA3, PRR30, QKI, RACK1, RAMP1, RPS5, SCAMP5, SCRN1, SEZ6L2, STX11, STXBP1, TM4SF1, TRPC3, TRPC6, YJEFN3

Column: 41537_2024_439_MOESM2_ESM.xlsx-Supplementary_Data_File_S8-Unnamed_198
Genes (38): ABAT, AP2M1, ASPHD1, BAALC, BASP1, BIN1, BORCS8-MEF2B, BRSK1, CABP1, CAPZA1, CDPF1, FBXL7, FCRL4, GADD45A, GOLT1A, GRK2, HECTD4, HLA-DRA, HLA-DRB1, MEPCE, MRPS23, NBR1, NDN, NOTCH3, PCNX1, PCNX2, PDE9A, PTGIS, RADIL, RHOJ, RMDN1, STIMATE, TANGO2, TCEAL5, TP53, TRAPPC13, TTLL12, TUBGCP6

Column: 41537_2024_439_MOESM2_ESM.xlsx-Supplementary_Data_File_S8-Unnamed_199
Genes (35): ADA, ADGRA1, APLP1, ATP5PB, BRSK1, CADM4, CCT6A, CDK1, CDKN2D, CHRM3, COPB1, DENR, EEF1E1, ENDOG, GRAMD4, LRRC4B, MAP1B, NKAIN2, NWD2, OSBPL6, PLPP6, PPP2R1B, PPP2R2C, PRRT2, PYCARD, RACK1, RASGRP2, RCN2, SAYSD1, SERPINE2, SHISA4, SIGLEC8, THEM6, USP50, VCL

Column: 41537_2024_439_MOESM2_ESM.xlsx-Supplementary_Data_File_S8-Unnamed_200
Genes (38): AQP4, BCAT1, CA2, CAD, CADM4, CALU, CAPZA1, CDCA7L, CLEC14A, CTNND2, CTPS1, CYP3A4, DENND6B, DNAJC1, ENO1, FANCF, GRIN1, HAUS4, LMF1, MAP3K10, MAPK8IP1, MAPK8IP2, MASP1, NAPB, NLGN2, NXPH2, PARP1, PUDP, RGS9, RHOV, RPA3, SLC25A18, SLC25A23, TRIP6, USP36, VCPKMT, VIRMA, WIF1

Column: 41537_2024_439_MOESM2_ESM.xlsx-Supplementary_Data_File_S8-Unnamed_201
Genes (41): ABCF3, ALG2, ANKRD29, ARVCF, CANX, CCNH, CDKL2, CDKN2C, DEFA1, DHRS3, ECM1, EIF4A1, ERO1A, GRAMD1B, GRIP1, GSTCD, H1-3, HES1, KMT2C, LDOC1, LRRC4B, LUZP2, MAP1A, METTL26, NTRK2, OR2C3, PRKAR1B, RFLNB, SEZ6L2, SHISA4, SIMC1, SNX25, TMEM130, TTC9B, UBL4A, UTS2R, VSTM2L, WDR64, WNT7B, WRN, ZBTB41

Column: 41537_2024_439_MOESM2_ESM.xlsx-Supplementary_Data_File_S8-Unnamed_202
Genes (36): AP5S1, APTX, ATOSB, ATP1B2, ATP5PO, BRSK1, CALR3, CAMKV, CDCA5, CELF3, CGB5, EPHB6, ERMN, EVC2, FSCN1, HBD, IDE, IMPA2, MCM10, MESD, MRPS22, NCAN, NMS, OR13D1, PPT2, PSMB10, PTPRM, REEP2, RELN, SERPINI1, STMN4, THEMIS, TTYH1, UBE2NL, WDR86, ZSWIM1

Column: 41537_2024_439_MOESM2_ESM.xlsx-Supplementary_Data_File_S8-Unnamed_203
Genes (37): APBB3, APLP1, ARHGDIG, CA11, CCDC8, CDRT4, CNTNAP1, DTNA, FXYD2, GCDH, GID4, HAX1, HOXD13, JOSD1, KIF9, LSR, MAP3K10, METTL26, MRPL19, MTARC2, NDC1, NET1, NXPH1, PPP2R3A, SCG3, SLC30A3, SLC44A5, SLC6A1, SPC24, SPDL1, SV2A, SYN1, TDP2, TRIM46, TZMP1, WASF1, ZNF667

Column: 41537_2024_439_MOESM2_ESM.xlsx-Supplementary_Data_File_S8-Unnamed_204
Genes (35): ABCA2, BRICD5, CCNA1, ERBB2, ERO1A, GAD1, HSPB1, ICE2, ID4, KCNA4, LAMC1, LZTS3, MAPK8IP2, MEMO1, OR52I1, PACRG, PLCH2, PSAT1, RAP1GAP, RTKN, SERPINA6, SLC1A2, SLC25A18, SLC25A22, SOX15, TMTC3, TNP1, TNS2, TRAPPC12, TRERF1, TUBB6, USP12, VSNL1, VWA5B2, ZNF487

Column: 41537_2024_439_MOESM2_ESM.xlsx-Supplementary_Data_File_S8-Unnamed_205
Genes (38): BRSK1, C1orf115, CALY, CDKL2, CGB8, COPS9, DGKD, DHX8, DUT, FUCA1, GALNT9, GLI2, GPR88, H1-2, H2AZ2, HBA2, KCNAB2, LIPJ, MCRIP1, MDK, METTL26, MLLT1, MXD1, NAAA, NCAM1, PSMB5, RAB23, RPE, SDK1, SDS, SEMA5A, SH3GL2, SHISA4, SOAT2, SPATA21, SPEM1, TMEM62, ZNF239

Column: 41537_2024_439_MOESM2_ESM.xlsx-Supplementary_Data_File_S8-Unnamed_206
Genes (35): ABCA2, ABHD8, ABR, ARNT2, ATG10, BORCS6, CA2, CD68, CD82, CDH24, CWF19L1, CXCR4, DDX10, DHX33, EMSY, GLI3, H2AC1, IRX4, KCNA5, KRT19, LGI3, NAPEPLD, NEFL, NEUROD2, OGDHL, OGFOD3, PACSIN1, PRC1, RBMS3, SCRN1, SLC44A5, SPATA21, TBC1D15, TCEAL7, TRIM54

Column: 41537_2024_439_MOESM2_ESM.xlsx-Supplementary_Data_File_S8-Unnamed_207
Genes (30): ARNT, BMAL1, CASP7, CNTD1, CPTP, CXCL14, DBT, DZIP1, EIF4G1, FUCA1, GATAD2A, GSKIP, HHATL, HPCA, KLK6, LDOC1, LPIN1, MLC1, MRPL13, NOTCH1, PHYHIP, PLP1, PPP1R1B, RACK1, SCRN1, SCRT1, SPATA25, TMEM132D, TSPAN2, WDR45B

Column: 41537_2024_439_MOESM2_ESM.xlsx-Supplementary_Data_File_S8-Unnamed_208
Genes (34): ACTN4, ATF7IP, BORCS6, C14orf132, CACNG7, CAPN12, CAV1, CGB7, COXFA4L3, DNM1, EEA1, EPHB4, GALK1, GNG3, IRS1, KCNC2, KDM6B, LRP3, LYNX1, MALSU1, MAST1, MUC1, OSTC, PIANP, PMAIP1, PPP1R14A, PPP2R2C, RAMP1, SMCO4, SNX25, TFF1, TMCO6, TSPAN7, TSSK1B

Column: 41537_2024_439_MOESM2_ESM.xlsx-Supplementary_Data_File_S8-Unnamed_209
Genes (36): ARNT2, CDK2, DCXR, EPHA7, FAM131A, FMR1, GRWD1, HADHA, HDAC10, HSDL2, HSPA5, JAKMIP2, JPH3, LRRC4B, MESD, NDC80, OTUB1, PDGFD, PMP2, PPIL3, PRKCG, PRRT2, PSMB11, RAB6B, RASAL2, RBFOX2, RBM3, RYR2, SELENOP, SLC1A1, SUOX, TENM4, TRIM72, TTC9B, ZIC4, ZNF667

Column: 41537_2024_439_MOESM2_ESM.xlsx-Supplementary_Data_File_S8-Unnamed_210
Genes (39): AGTRAP, AP5S1, ATG12, BCHE, BMERB1, FAM171A1, FGF19, FXYD7, GASK1B, GRIN2A, HEXD, HSPB8, INTS5, KRT4, LAMC1, NCS1, NFE2L3, NTF4, PEG10, PHB1, PMP2, PPARGC1B, RBM24, REEP2, RHPN1, RIDA, RLBP1, RPL13A, SCRN1, SF3B6, SIPA1L2, SPEM2, TAFA3, TEAD2, TMEM108, TMEM204, TRPM2, TTYH1, UFL1

Column: 41537_2024_439_MOESM2_ESM.xlsx-Supplementary_Data_File_S8-Unnamed_211
Genes (33): A2ML1, ABCA2, BMP7, CCNC, CDKN2D, CLCN2, CMC4, CNTN5, CTDSP1, E2F1, ENPP5, FABP3, FUT7, GK, INTS14, JPH3, KIF5C, LDOC1, MAGI3, MPDU1, NDUFA2, NDUFS2, NELFA, PTBP1, RCAN2, RFX2, SLC1A3, SNU13, TCEAL5, TUBB2A, USP8, WASF1, ZNF880

Column: 41537_2024_439_MOESM2_ESM.xlsx-Supplementary_Data_File_S8-Unnamed_212
Genes (38): ALK, ANLN, ARNT2, CACNG7, CDH24, CGNL1, CHGB, EPB41L1, GALNT15, GNAO1, H4C3, JPH3, KCNA7, KCNJ9, LIMA1, LRRC4B, MAL, MTO1, MYH14, NAPB, NEURL2, OXCT2, POU5F1, PPM1B, PRDM16, PRRT1, RGS19, RNF10, SMARCA2, TCF3, TRIM68, TRIP6, UBA3, UGT1A4, UQCC5, USP43, VAMP1, WDR86

Column: 41537_2024_439_MOESM2_ESM.xlsx-Supplementary_Data_File_S8-Unnamed_213
Genes (39): ACIN1, ADGRB2, AGO4, ANKRD23, AQP4, ARHGAP23, ATP2B2, ATP2B4, BRSK1, CA8, CALHM6, CAMK2B, CAPZA2, CYBC1, EEIG1, ETNPPL, FGF2, INSYN1, IRS1, LAMC1, LRP3, LYRM4, MAP3K10, MCCC2, NDC1, NR1I3, PLIN3, PLK3, PPP2R3A, PTPRJ, RPL3L, SLC44A5, SNAP91, SNRNP70, SOWAHA, THBS3, TP53, VSNL1, ZNF681

Column: 41537_2024_439_MOESM2_ESM.xlsx-Supplementary_Data_File_S8-Unnamed_214
Genes (38): ACTR6, BOD1L1, C19orf73, CADM3, CEMP1, CHGA, CRIPTO3, DPP10, EPB41L1, FAM171A1, FGFR3, GATM, HACD3, IK, KCNJ10, MAP6D1, MAS1, MINDY2, NT5DC2, PALD1, PCNX2, PLEKHA6, PRRC2A, PTGR1, PYDC1, RBPMS2, REX1BD, RNF208, RPS12, SEMA3G, SMARCA4, SNCB, SNTB2, ST3GAL4, UBASH3A, VIM, ZNF576, ZNF883

Column: 41537_2024_439_MOESM2_ESM.xlsx-Supplementary_Data_File_S8-Unnamed_215
Genes (35): ACIN1, ADCY7, AKR1B10, B3GALT2, C1QTNF5, COL3A1, DDX24, DEFA1, EDRF1, EEIG1, EPS8, H2AX, HSPA1A, HSPB8, KIF3C, KRT79, MAPK12, NUMB, OGFOD3, OLFM2, PCDHB14, PLEKHH1, PPP2R2C, PTPRZ1, REX1BD, SDK1, SLC12A9, SNU13, SORD, SOX15, SOX18, STON2, SUPT6H, TRPM4, TXNDC9

Column: 41537_2024_439_MOESM2_ESM.xlsx-Supplementary_Data_File_S8-Unnamed_216
Genes (36): APBA1, ARVCF, ATP2B2, BCHE, CAMK2N2, CHMP5, DDX24, DMD, EEF2KMT, EMX2, ERLIN2, HLA-C, IFRD2, KIF5A, LARP6, LRIG1, MAG, MESD, NGB, NPDC1, NTSR2, PGAP4, SEMA5A, SIN3A, SLC6A1, SLCO2B1, SLCO5A1, SPMIP8, SPOCK2, THSD7A, TK1, UQCC5, WDR55, WTIP, ZNF248, ZNF335

Column: 41537_2024_439_MOESM2_ESM.xlsx-Supplementary_Data_File_S8-Unnamed_217
Genes (31): BCAS1, CALY, CCDC8, CEP120, CHAF1A, CIAO2B, CKS2, DND1, EPHB6, ERO1A, GRK2, HCN2, KYAT1, LONP1, LRATD1, NTRK3, OLFM2, OR51D1, PHGDH, PPP1R1B, S1PR3, SHTN1, SLC5A11, SNU13, SPIDR, SRGN, TCEAL5, TNFRSF19, TUBB4A, VPS29, ZNF385D

Column: 41537_2024_439_MOESM2_ESM.xlsx-Supplementary_Data_File_S8-Unnamed_218
Genes (35): ABO, ACTBL2, C14orf119, CENPW, CRH, CTPS1, CYBC1, DNAJC3, DNER, EDIL3, FANCF, GAP43, GRIN1, GRK2, HARS1, HNRNPA1L2, HSBP1L1, ING1, ITGAM, LAMB1, LGI3, METTL26, MICU1, MORF4L1, MRC2, NAP1L2, OLFM2, PSAT1, REX1BD, SLC25A23, SORBS2, TPPP, TRIM2, VASH2, WDR74

Column: 41537_2024_439_MOESM2_ESM.xlsx-Supplementary_Data_File_S8-Unnamed_219
Genes (43): AADAT, AAMDC, APEX2, ARAP2, CD22, CDH13, CHAC1, DNAAF19, ECI2, EIF4B, FXR2, GCNT2, GEM, GPR162, HARS2, IGSF21, KCNAB2, KIF24, LDOC1, LMTK1, MAP3K10, MAPK11, MTUS2, NDUFS3, OPN4, OR1A2, PCP4, PIANP, PLCE1, PLK1, PNMA8A, PPP1R16B, RASAL2, REEP2, SLC25A18, SNX25, SORL1, SOX2, SPIDR, TBC1D5, VCAM1, VDAC2, WDCP

Column: 41537_2024_439_MOESM2_ESM.xlsx-Supplementary_Data_File_S8-Unnamed_220
Genes (34): ACSM6, ANTXR1, B4GALNT4, CALR, CCNDBP1, DPYSL3, ENTPD2, EPB41L1, FARS2, GRAMD1B, GRK3, ITGAX, KIZ, MRE11, PACSIN3, POLB, PPP2R2C, PRKCA, PSMC6, QPRT, RACK1, RC3H1, RGS4, SBSN, SDHA, SDHAF3, SELENOM, SLC9A9, SYP, WASHC4, WWTR1, ZMAT2, ZNF883, ZSWIM5

Column: 41537_2024_439_MOESM2_ESM.xlsx-Supplementary_Data_File_S8-Unnamed_221
Genes (37): AGAP2, ALDH1B1, APOC2, ARHGEF12, BMAL1, C1QBP, CALY, CDPF1, CHRM3, CNP, CORO1C, ECM1, GALNT9, GNAO1, LGR6, MED4, MYC, NPTX1, OR51E1, OR52K2, OTUD3, P4HB, PHYHIPL, PIP5K1B, PPP1R3C, PVALB, RIDA, SERPINE2, SHBG, SLC2A1, SLC5A2, SLC6A1, SYT1, TCEAL7, TPRX1, USP18, ZNF229

Column: 41537_2024_439_MOESM2_ESM.xlsx-Supplementary_Data_File_S8-Unnamed_222
Genes (35): ADA2, AIF1L, BEX5, CA10, CAPN12, CD63, CDKL2, CDRT4, CLOCK, CPLX1, ECSCR, ELFN1, FTSJ1, GABRA5, HTR3A, KCNAB1, KIF21B, MAP1B, MAPKAPK2, MOG, PGAM2, PLP1, PRKACB, RAB1A, SAPCD2, SAT2, SCG2, SPINDOC, ST3GAL5, STIMATE, SYP, TRAF3, TRIM42, TTI1, VSTM2L

Column: 41537_2024_439_MOESM2_ESM.xlsx-Supplementary_Data_File_S8-Unnamed_223
Genes (36): ABRAXAS1, ACP2, ALAS2, BACE1, BMERB1, BORCS8, C14orf132, CACNB2, CASP9, DBI, DDIT4, EFHD1, FOXN4, GATM, GRIN2D, HECW2, HSD17B6, IHO1, LGI3, LPCAT4, MAOB, METRN, MLLT1, NLRP1, NTRK2, NUP58, OSBPL6, P3H4, PRRC2A, RBM11, SLC18B1, SPC25, TBL2, TNS2, UAP1L1, ZNF804A

Column: 41537_2024_439_MOESM2_ESM.xlsx-Supplementary_Data_File_S8-Unnamed_224
Genes (33): AMER1, ASPNAT, ATR, C1orf94, CD72, CHGA, CLIC1, CTPS1, DUSP10, EFEMP1, ERBB4, FAXDC2, HID1, IQCE, LRP3, LRRC26, MAGI3, MAP2, MAPK8IP1, MRPS18C, MTCP1, NLGN2, NRGN, OSBPL6, PHETA1, PIANP, RHBDD3, RMDN1, SCAMP5, SLF1, SNU13, STAT5A, TRMT2A

Column: 41537_2024_439_MOESM2_ESM.xlsx-Supplementary_Data_File_S8-Unnamed_225
Genes (27): ABAT, ABR, ATG2B, CWC15, DIMT1, DTX4, EGLN3, FAM78B, HNRNPU, MAP1A, MAP6D1, MYL12A, MZT1, NCDN, NDC1, NEFL, POP5, PSMA8, RAB36, SLC6A1, SNCB, TMEM210, TUBB6, VAT1L, VWC2, XXYLT1, ZNF808

Column: 41537_2024_439_MOESM2_ESM.xlsx-Supplementary_Data_File_S8-Unnamed_226
Genes (35): ANAPC2, BCAN, BORCS8, CIBAR1, COL5A1, DPH7, DPY30, FXYD7, HACD3, HAPLN2, LRRC4B, MAPT, MTERF4, NACA2, NUP58, PIMREG, PLCXD3, PRDM6, PROZ, PSME1, PSME4, RGS5, RIDA, RNF220, SCN2A, SELENOM, SH3GL3, SHISA8, SLC27A5, TMOD3, UBXN10, VASP, VIRMA, ZDHHC17, ZNF883

Column: 41537_2024_439_MOESM2_ESM.xlsx-Supplementary_Data_File_S8-Unnamed_227
Genes (33): ACKR1, ADGRF5, ANK1, CDK5R1, CHAC1, DNER, HBA2, IRS1, KCNJ10, LGI3, LPCAT4, LSM3, MAG, MINDY2, MUC12, NCR3LG1, OARD1, OR11H4, PHETA2, PTGIS, RHOA, ROM1, RPS6KA3, RTP5, SDF4, SERPINH1, SKIC3, SLC2A1, SLC5A2, SPTBN2, SSNA1, TCEAL5, ZZZ3

Column: 41537_2024_439_MOESM2_ESM.xlsx-Supplementary_Data_File_S8-Unnamed_228
Genes (36): ATCAY, BEX5, BRICD5, CAV1, CDK2AP1, COPS9, DDX47, DXO, ERBB4, FAAP20, FREM2, GNAO1, GPX8, GSKIP, INO80E, LPCAT4, LPL, MAG, MAP1A, MTURN, MTX3, NAP1L3, NECAP1, OSGIN1, SCARB1, SHMT2, SLCO2B1, SMIM11, SPR, SSBP1, TMEM132D, TMTC1, TPRN, TRIM9, UTS2, VAT1L

Column: 41537_2024_439_MOESM2_ESM.xlsx-Supplementary_Data_File_S8-Unnamed_229
Genes (32): CACUL1, CAMKV, CHAC1, CLK1, CPNE6, DNAJC8, EPS8, GJC2, GTSE1, HACE1, HBG1, HOPX, ITGA7, KRT40, MYO16, NTRK2, PRDX1, RASAL2, RSPO3, SCAMP5, SCG2, SERPINI1, SLC25A18, SLC38A3, SMARCD3, SULT4A1, TCEAL7, TMEM203, TMEM59, TMEM63A, TPPP3, ZNF219

Column: 41537_2024_439_MOESM2_ESM.xlsx-Supplementary_Data_File_S8-Unnamed_230
Genes (33): C1QTNF1, CDT1, CSNK1A1L, CSNK2A1, EPB41L1, FGF13, HSD17B6, HSPA1A, KDM3B, KRTAP10-3, LDLR, LPCAT4, MAOB, METTL26, MYH14, NDOR1, NMNAT2, PALM, PDCD6IP, PDGFRL, PSMA6, PTPRN, R3HCC1L, RAB9A, RAP1GAP, RPAIN, SNED1, SOD3, SOX8, STX5, THY1, VEPH1, VPS26A

Column: 41537_2024_439_MOESM2_ESM.xlsx-Supplementary_Data_File_S8-Unnamed_231
Genes (31): APEX1, ATP1A3, BORCS8-MEF2B, CACNG7, CADM3, CRYM, DCXR, DLG4, DYNLT2B, FGFR3, FLCN, FZD8, GJA1, GPATCH11, ITCH, KRTAP10-5, LDOC1, MLLT11, MRPL51, NRSN2, NT5E, PALMD, RPAIN, SELENOM, SQOR, TMX3, TOMM22, TPPP3, TVP23C-CDRT4, UQCC5, ZNF423

Column: 41537_2024_439_MOESM2_ESM.xlsx-Supplementary_Data_File_S8-Unnamed_232
Genes (36): ADM, ASS1, C1orf56, CADM3, CARMIL3, CCL14, CHRM3, CNIH2, COL16A1, CRACD, DCXR, DDR1, DMRT3, EEIG1, EFNA4, ERBB4, FAM216A, FGF10, GLRX3, H1-6, KDELR1, LRP3, MAGI3, MUCL3, PAQR7, PIK3R4, PPP2R2C, PTBP3, RIDA, RPS27L, SCG2, SCG3, SFT2D3, TVP23A, YJEFN3, YTHDF1

Column: 41537_2024_439_MOESM2_ESM.xlsx-Supplementary_Data_File_S8-Unnamed_233
Genes (31): ATP1A2, CCND1, CFAP73, CTNND2, DESI2, FBXW11, FLT3LG, GPRC5B, HLA-DRB5, HPCAL4, HPSE2, KLF12, KLHL14, LEF1, MAPK12, MCUB, MORN4, NECAB2, PHF1, PNMA2, PRKAR1A, PSMA2, RPS23, SDCBP2, SOCS3, SPOCK2, SREBF1, SYN2, TMA16, TPPP3, VAMP1

Column: 41537_2024_439_MOESM2_ESM.xlsx-Supplementary_Data_File_S8-Unnamed_234
Genes (31): ADA2, ALCAM, BRD2, CAP2, CFAP126, CHRNE, CRTAM, CTPS1, DCXR, EVPL, GABRR1, GFM1, GSTT1, H4C9, HHATL, IFIT2, KANK2, KCNJ11, KCNJ4, NHP2, NKX6-2, NSF, PBX2, PDCD2, PLPP6, PNMA2, SCG3, SLC18B1, SNU13, TAGLN2, TMEM132C

Column: 41537_2024_439_MOESM2_ESM.xlsx-Supplementary_Data_File_S8-Unnamed_235
Genes (33): ACHE, ADGRA2, ASPHD1, CDC50A, CELF3, DDX24, FBLIM1, GOLGA8F, H4C4, HBG2, HSPA2, IL12A, IRF7, JPH3, METTL26, NAPB, ORAI1, OSBP2, PAPOLB, PMAIP1, PPIL1, RASAL2, RTN1, RYR2, SHC2, SHISA4, SLC25A22, SLC6A1, SPR, STMN4, THOC5, TTC28, UBAP2

Column: 41537_2024_439_MOESM2_ESM.xlsx-Supplementary_Data_File_S8-Unnamed_236
Genes (34): CDH22, CNP, DENR, FHDC1, GNG3, GULP1, H4C12, HACD1, HBA2, HMMR, HSPA4L, KCTD11, LANCL2, MAGI3, NAPB, NSG2, NXF1, PACSIN3, PHLDB2, PNMA5, PRELID3A, PRICKLE3, PRKACB, RARA, REX1BD, RIC8B, SNCA, SNCB, SPIDR, STX1B, SUMF2, SYT1, TMTC1, WASF1

Column: 41537_2024_439_MOESM2_ESM.xlsx-Supplementary_Data_File_S8-Unnamed_237
Genes (33): AK2, AMACR, ARID1B, CDC25B, GNAO1, GPC1, H4C11, INTS13, KCNG1, KRTAP10-1, KRTAP7-1, LIG4, MAOB, MFAP2, NECAB2, NUP58, NUP88, P3H1, PARVA, PDIA2, PHYHIPL, PSMA4, PTGIS, SELENOM, SNU13, SOX8, SPDYE2, TK1, TRIM4, TRPS1, TSKU, TWIST1, ZSCAN9

Column: 41537_2024_439_MOESM2_ESM.xlsx-Supplementary_Data_File_S8-Unnamed_238
Genes (33): ADGRA2, AKR1B1, ATCAY, BEND5, CALML5, CLIP2, CXCL14, DNER, EIF3E, FXYD7, GPC1, H4C8, HSPA1B, KCNMA1, LHFPL6, LIPE, LPL, LTF, MOG, MRPL1, MSRB1, NECAP2, NRSN2, PCDHB14, PRRC2A, PRRG2, PXDC1, RCAN2, SAPCD2, SPIDR, TUT1, VPS13A, ZBED8

Column: 41537_2024_439_MOESM2_ESM.xlsx-Supplementary_Data_File_S8-Unnamed_239
Genes (39): AK5, APOE, BMAL1, BMERB1, C1orf56, CORO2B, CPLANE2, CPLX2, DEFA4, ERBB4, FN3KRP, GNAO1, GRIN1, H4C2, HMOX1, KCNK1, KTI12, LIPK, LYZ, MT1F, MTCL2, MYCN, NSF, PLAAT4, PLPP2, PNMA1, PNMT, PNP, PSD2, PXDC1, SDCBP2, SELENOM, SHISA4, SLC25A16, SORBS2, SUMO1, TGM2, TMA16, XXYLT1

Column: 41537_2024_439_MOESM2_ESM.xlsx-Supplementary_Data_File_S8-Unnamed_240
Genes (33): ABAT, BAALC, BIK, BLOC1S2, CCDC186, CENPU, DDX3Y, DPP10, FAM234A, FCRL1, H4C5, HBE1, HIPK1, KCNJ9, LGALS14, LUM, LYNX1, NELFA, NKD1, PNMA8A, PPP1R14A, PPP1R1B, RAET1G, S100A8, SLC25A22, SNX25, TMEM204, TMEM216, TP73, TRIAP1, TSPAN5, XXYLT1, ZNF667

Column: 41537_2024_439_MOESM2_ESM.xlsx-Supplementary_Data_File_S8-Unnamed_241
Genes (35): ABR, ABTB3, ACKR1, AKR1B1, ARHGAP39, CORO2B, ETNPPL, FABP3, FTH1, GPC6, H4C13, ILK, KANSL1L, LONP2, LYNX1, MAGI3, MTERF4, NSA2, OLFML3, PLCH2, PRR12, RAPGEF4, RFX2, RMND5A, RNF141, RTKN, SNCG, SPATC1L, SPINT2, SQSTM1, SRGAP2C, TBC1D22A, TCEAL9, TNK1, ZNF124

Column: 41537_2024_439_MOESM2_ESM.xlsx-Supplementary_Data_File_S8-Unnamed_242
Genes (33): ALDH16A1, ASPHD1, ASPNAT, CACNA2D2, CHODL, EFS, H4C15, HOPX, MARK2, NT5C3A, NXPH1, OLFML3, PHF1, PRODH, RBM34, S100A10, SCARA3, SELENOH, SEMA3B, SPACA9, TCEAL6, TFPT, THSD7A, TIMP3, TRAF6, TSPOAP1, TUBGCP6, USP48, VKORC1, WAC, WSCD2, ZNF572, ZNF883

Column: 41537_2024_439_MOESM2_ESM.xlsx-Supplementary_Data_File_S8-Unnamed_243
Genes (36): ACOT9, ADGRA2, AGT, AIF1, APP, ARHGAP39, BAIAP3, CLDN5, EFNA5, FBXW9, FZD8, GAD1, GATM, GSTT1, HCN2, HOXD12, KCNJ10, KCNJ11, KCTD17, LGI3, MRPL9, MSRB3, MYCL, OLFM1, PIH1D1, PLAAT1, POP5, PRODH, RGS20, SCAMP5, SCD5, SELENOH, SMIM10, THNSL1, TRIM21, ZFP91

Column: 41537_2024_439_MOESM2_ESM.xlsx-Supplementary_Data_File_S8-Unnamed_244
Genes (34): AADAT, C16orf89, CACNG7, CASQ1, CDKN2D, CFAP73, CLIP2, COPS9, DDAH1, DDX28, GPT2, GREM1, GSTT1, KCNC2, LAMB1, MINDY1, MTARC2, NCS1, NDRG1, NICOL1, NSG2, OLIG1, PAQR8, PIPOX, PSMA7, SCN1B, SELENOM, SLC17A7, SOCS1, SYNGR3, TAPBPL, TREH, WDR62, ZNF883

Column: 41537_2024_439_MOESM2_ESM.xlsx-Supplementary_Data_File_S8-Unnamed_245
Genes (31): ABHD8, ANKDD1A, BORCS6, CA2, CAMK2B, CPD, EWSR1, GAS7, GLIPR2, GNG13, GPR39, GPRASP1, HHATL, HSPA1L, KIF3C, MGST1, MRPL47, MT2A, MTDH, NECAB2, NKX3-1, NPNT, NUP58, NXPE3, PCNX1, PSMB7, RND2, SAYSD1, SDAD1, TM6SF1, ZNF804A

Column: 41537_2024_439_MOESM2_ESM.xlsx-Supplementary_Data_File_S8-Unnamed_246
Genes (34): AIF1, BORCS5, C1orf115, CTNND2, CYSTM1, DDAH1, FAM43A, FBP1, FBXL16, GPR156, ITGAE, ITPRIPL1, JAG2, MRPS10, NAP1L5, NUP58, OSBPL11, PAQR6, PPP2R2C, PTN, PTPN11, RELA, REX1BD, RHOV, RPL26L1, S100Z, SAMD4A, SDK1, SELENOO, TAC1, TCEAL6, TMEM213, UBE2C, ZNF319

Column: 41537_2024_439_MOESM2_ESM.xlsx-Supplementary_Data_File_S8-Unnamed_247
Genes (34): ABAT, B3GAT1, CALB1, DPYSL3, DUSP1, ERO1A, EVA1B, HSD17B6, KANSL1L, KCNT1, KLHDC9, KMT2C, MAP3K12, MAPK12, MRPL53, MRPS15, MT1E, NTN1, PALD1, PLEKHN1, PSAT1, PSMA3, PSMD1, RGS5, SCRN1, SELENOH, SLIT2, SOD3, SPTLC2, STMN4, SYT1, TERB1, TIGD6, UBE2NL

Column: 41537_2024_439_MOESM2_ESM.xlsx-Supplementary_Data_File_S8-Unnamed_248
Genes (36): ADGRF5, APBA2, ARL14EP, ATCAY, ATF3, BCAS4, CALHM5, CCDC177, CNTN4, CTR9, EPB41L1, FUT9, GJA1, HHATL, HSF4, KCNAB1, KMT2C, KRT17, LZTS3, MRPS28, MT1M, NECAP1, PCDH18, PSMD6, RACK1, REX1BD, SLC1A5, SLC39A13, SYN2, TMEM130, TNFAIP8, TXNL4A, UPP2, WASHC3, WDR36, ZXDB

Column: 41537_2024_439_MOESM2_ESM.xlsx-Supplementary_Data_File_S8-Unnamed_249
Genes (30): AS3MT, CDKL2, CLSTN3, CTPS1, DEFB1, ECT2, EPHB6, ERO1A, FFAR1, GAN, GRK2, IL17D, JUNB, MLLT1, NACAD, PATE1, PODXL2, PRKACB, RPL27A, SELENOO, SOX15, SPHK1, STXBP1, SYNGR3, TCEAL2, TMEM130, TMEM132C, TRAPPC12, UCHL3, UQCC3

Column: 41537_2024_439_MOESM2_ESM.xlsx-Supplementary_Data_File_S8-Unnamed_250
Genes (32): AMOTL1, ATOSB, ATP5ME, B4GALNT4, BMERB1, CPLX1, CTPS1, CXCL14, DUSP2, ENO3, FBXO4, GADD45B, GAPDHS, GPRASP1, HBB, LPCAT4, MALSU1, MLF1, MMD, MT1A, MYRF, PDGFC, REL, RPS24, SH3RF3, SNAP25, SOX2, TBX1, TJP2, TSC2, ZBTB41, ZDHHC24

Column: 41537_2024_439_MOESM2_ESM.xlsx-Supplementary_Data_File_S8-Unnamed_251
Genes (30): ASXL1, ATP12A, BAMBI, BASP1, CAMK2B, CAPN3, CCDC146, CHST2, CRLS1, CRX, FOS, HBB, KIAA1217, LINGO1, LZTS3, MLLT1, PARD3B, PDGFC, PPIG, PRRT2, RAB41, RAP1A, RPL7A, SCD5, SDE2, SNORC, SNU13, SNX25, TAFA5, TSKU

Column: 41537_2024_439_MOESM2_ESM.xlsx-Supplementary_Data_File_S8-Unnamed_252
Genes (36): BCL11A, BORCS8, BORCS8-MEF2B, BRICD5, C1QTNF4, CACNG7, CDKN2D, CEMP1, EMSY, FBXL2, FBXO45, FOXM1, GAS7, GASK1B, GLI2, GNAO1, HSPA13, MAPK8IP2, MOK, MT1B, MTCL2, NFATC4, NRSN2, OR52K1, PDGFB, PHLDB1, PPP1R12A, PTBP3, PTPRM, RTN1, SCN2A, SLC7A5, TUBB8, UBE2E1, VSTM2L, ZFP36

Column: 41537_2024_439_MOESM2_ESM.xlsx-Supplementary_Data_File_S8-Unnamed_253
Genes (31): ACOT7, ANAPC4, ATM, B4GALNT4, BPGM, BRME1, C1orf56, CARMIL3, CD248, CHN2, EGR1, ENHO, EWSR1, GPIHBP1, HLA-E, HNRNPA1L2, KIAA0319L, LAMC1, MT1F, NEFH, NEFM, OPA1, PAFAH1B2, SDK1, SEMA3B, SERPINB12, SERPINE2, SLX4, SMARCD3, WASHC4, XIAP

Column: 41537_2024_439_MOESM2_ESM.xlsx-Supplementary_Data_File_S8-Unnamed_254
Genes (31): ARRDC3, CLDN5, CTNND2, ERCC6L, GAD2, GATC, H2BC12, KPNA3, LRRC56, MFN1, NCAM1, NDC1, NR4A1, NTSR2, OLFM2, PAMR1, PPP4R3A, PSMD10, PTPRN, RECQL4, REX1BD, RFPL2, RPS6KA5, SLX1B, SMOC1, SYN2, TCEAL5, TRIM9, VXN, ZFP69B, ZSWIM5

Column: 41537_2024_439_MOESM2_ESM.xlsx-Supplementary_Data_File_S8-Unnamed_255
Genes (34): ADAMTS17, ADORA2B, AKR1B1, ALDH7A1, APC, ATG14, BRICD5, CLEC14A, CNIH2, DNM1, FUT1, INA, JPH3, KCTD14, KLHDC8A, LYPLA1, MAP3K10, MCF2L, MRC2, NR1D1, PAGR1, PLEKHB1, PRRT1, PTGS2, RASAL2, REX1BD, RNF150, RNF5, SOWAHC, SPSB4, TNFRSF13C, VPS50, XPO1, ZBTB21

Column: 41537_2024_439_MOESM2_ESM.xlsx-Supplementary_Data_File_S8-Unnamed_256
Genes (34): AP5S1, BEX2, CDH15, CERS1, CNTNAP1, COL5A3, CRIP2, CTNND2, CYP2D7, DZIP1, EDIL3, ERO1A, FSCN1, GASK1B, HCN2, HSPB7, KCNK2, LARP7, MLLT1, NRSN2, OR11G2, PHYHIPL, PTGIS, PVALB, RHPN1, SAYSD1, SEMA3B, SH3YL1, SPSB2, SUV39H1, SV2A, TCEAL5, YEATS4, ZFP69B
